Gene lists read by software from the paper's tables and supplementary files (Rummagene). Names were converted to human gene symbols, whatever the organism studied; row order is not kept.

Genes (20): ADAMTS12, ANKRD30A, AP3B1, C3AR1, C7, CCDC136, CDH19, CRISPLD1, FER, GALNTL6, GPR149, GRM3, INPPL1, MYH7, OR2T3, PDK4, PLXNC1, RANBP2, RTL3, TAS2R38
Column: jciinsight-7-155804-s149.xlsx-Shared_by_CTC1_and_TB-Gene_Name
Caption: Supplemental data set 5

Genes (39): ADAMTS12, ANKRD17, ANKRD30A, AP3B1, C3AR1, C7, CCDC136, CDH10, CDH19, CHD4, COL5A1, CPED1, CRISPLD1, CSMD3, FER, GALNTL6, GPR149, GRM3, HTATIP2, INPPL1, MRPL47, MYH7, OCA2, OR2T3, PDK4, PEG3, PLXNC1, PRKCG, RANBP2, RTL3, RUFY3, SLC12A1, TAS2R38, TCP11L1, TMTC1, TP53, TRMT1L, TTN, ZNF521
Column: jciinsight-7-155804-s149.xlsx-Shared_by_CTC1_and_TB-CGI_gene
Caption: Supplemental data set 5

Genes (20): ADAMTS12, ANKRD30A, AP3B1, C3AR1, C7, CCDC136, CDH19, CRISPLD1, FER, GALNTL6, GPR149, GRM3, INPPL1, MYH7, OR2T3, PHIP, PLXNC1, RANBP2, RTL3, TAS2R38
Column: jciinsight-7-155804-s149.xlsx-Shared_by_CTC1_and_CDX-Gene_Name
Caption: Supplemental data set 5

Genes (36): ADAMTS12, ANKRD30A, AP3B1, C3AR1, C7, CCDC136, CDH10, CDH19, COL5A1, CPED1, CRISPLD1, CSMD3, FER, GALNTL6, GPR149, GRM3, HTATIP2, INPPL1, JMJD1C, MRPL47, MYH7, OCA2, OR2T3, PEG3, PHIP, PLXNC1, PRKCG, RANBP2, RTL3, RUFY3, SLC12A1, TAS2R38, TMTC1, TP53, TRMT1L, ZNF521
Column: jciinsight-7-155804-s149.xlsx-Shared_by_CTC1_and_CDX-CGI_gene
Caption: Supplemental data set 5

Genes (21): ADAMTS12, ANKRD30A, AP3B1, C3AR1, C7, CCDC136, CDH19, CRISPLD1, FER, GALNTL6, GPR149, GRM3, INPPL1, MYH7, OR2T3, PDK4, PHIP, PLXNC1, RANBP2, RTL3, TAS2R38
Column: jciinsight-7-155804-s149.xlsx-High_confidence_variants_CTC1-Gene_Name
Caption: Supplemental data set 5

Genes (41): ADAMTS12, ANKRD17, ANKRD30A, AP3B1, C3AR1, C7, CCDC136, CDH10, CDH19, CHD4, COL5A1, CPED1, CRISPLD1, CSMD3, FER, GALNTL6, GPR149, GRM3, HTATIP2, INPPL1, JMJD1C, MRPL47, MYH7, OCA2, OR2T3, PDK4, PEG3, PHIP, PLXNC1, PRKCG, RANBP2, RTL3, RUFY3, SLC12A1, TAS2R38, TCP11L1, TMTC1, TP53, TRMT1L, TTN, ZNF521
Column: jciinsight-7-155804-s149.xlsx-High_confidence_variants_CTC1-CGI_gene
Caption: Supplemental data set 5

Genes (41): ADAMTS12, AKAP6, ANKRD30A, AP3B1, ATP10A, AVL9, CCDC136, CDH19, CFAP46, DIP2C, DNAAF5, DNER, FAM78A, FER, GPR149, GRM3, HSPA1L, INPPL1, KCNS2, MAU2, NAALADL2, NGF, OLFM4, OR1L8, OR2T3, OR4K5, OR4M1, OR8B8, PAPPA2, PHIP, PIEZO2, PLCG2, PLXNC1, R3HDM4, RANBP2, SETBP1, SFXN2, SIRT4, SLC45A3, SSH1, TNFSF12
Column: jciinsight-7-155804-s149.xlsx-CTC2-_in_at_least_two_CTCs-Gene_Name
Caption: Supplemental data set 5

Genes (7): CREBBP, NFATC2, RANBP2, SETBP1, SLC45A3, TP53, ZNF521
Column: jciinsight-7-155804-s149.xlsx-CTC2-_in_at_least_two_CTCs-CGC_Gene_Symbol
Caption: Supplemental data set 5

Genes (5): ALK, EWSR1, NTRK1, NUP98, PAX5
Column: jciinsight-7-155804-s149.xlsx-CTC2-_in_at_least_two_CTCs-CGC_Translocation_Partner; jciinsight-7-155804-s149.xlsx-Shared_by_CTC2_and_TB-CGC_Translocation_Partner; jciinsight-7-155804-s149.xlsx-Shared_by_CTC2_and_CDX-CGC_Translocation_Partner; jciinsight-7-155804-s149.xlsx-High_confidence_variants_CTC2-CGC_Translocation_Partner
Caption: Supplemental data set 5

Genes (73): ADAMTS12, ADAMTS9, ADNP, AKAP6, ALDH1A3, ANKRD30A, AP3B1, ARHGAP17, ASPM, ATP10A, AVL9, CATIP, CCDC136, CDH19, CFAP46, CPED1, CREBBP, CSMD3, DIP2C, DNER, EIF4E2, FAM78A, FER, FIBCD1, GDNF, GPR149, GRM3, HEPH, HSPA1L, HTATIP2, INPPL1, JMJD1C, KCNS2, MAU2, MCC, NAALADL2, NGF, OCA2, OLFM4, OR1L8, OR2T3, OR4K5, OR4M1, OR8B8, PAPPA2, PEG3, PHIP, PIEZO2, PLCG2, PLXNC1, PMF1, PNLIPRP1, PPEF1, PRKCG, PSG1, R3HDM4, RANBP2, RUFY3, SCN1A, SETBP1, SFXN2, SIRT4, SLC12A1, SLC6A15, SSH1, TFIP11, TLDC2, TP53, TRMT1L, TRPM6, TTN, ZNF471, ZNF521
Column: jciinsight-7-155804-s149.xlsx-CTC2-_in_at_least_two_CTCs-CGI_gene
Caption: Supplemental data set 5

Genes (6): CREBBP, NFATC2, RANBP2, SETBP1, TP53, ZNF521
Column: jciinsight-7-155804-s149.xlsx-Shared_by_CTC2_and_TB-CGC_Gene_Symbol; jciinsight-7-155804-s149.xlsx-Shared_by_CTC2_and_CDX-CGC_Gene_Symbol; jciinsight-7-155804-s149.xlsx-High_confidence_variants_CTC2-CGC_Gene_Symbol
Caption: Supplemental data set 5

Genes (52): ADAMTS12, ADAMTS9, ALDH1A3, ANKRD30A, AP3B1, ARHGAP17, ASPM, AVL9, CCDC136, CDH19, CFAP46, CPED1, CREBBP, CSMD3, FAM78A, FER, GPR149, GRM3, HEPH, HTATIP2, INPPL1, KCNS2, MCC, NAALADL2, NGF, OCA2, OLFM4, OR1L8, OR2T3, OR4K5, OR4M1, PAPPA2, PEG3, PLXNC1, PNLIPRP1, PPEF1, PRKCG, PSG1, RANBP2, RUFY3, SCN1A, SETBP1, SIRT4, SLC12A1, SLC6A15, SSH1, TFIP11, TP53, TRMT1L, TRPM6, TTN, ZNF521
Column: jciinsight-7-155804-s149.xlsx-Shared_by_CTC2_and_TB-CGI_gene
Caption: Supplemental data set 5

Genes (55): ADAMTS12, ADAMTS9, AKAP6, ALDH1A3, ANKRD30A, AP3B1, ARHGAP17, ASPM, ATP10A, AVL9, CCDC136, CDH19, CFAP46, CPED1, CREBBP, CSMD3, DNER, FER, FIBCD1, GPR149, HEPH, HTATIP2, INPPL1, JMJD1C, KCNS2, MCC, NAALADL2, OCA2, OLFM4, OR1L8, OR2T3, OR4M1, PAPPA2, PEG3, PLXNC1, PNLIPRP1, PPEF1, PPP3CA, PRKCG, PSG1, RANBP2, RUFY3, SCN1A, SETBP1, SIRT4, SLC12A1, SLC6A15, SSH1, TFIP11, TP53, TRMT1L, TRPM6, TTN, ZNF471, ZNF521
Column: jciinsight-7-155804-s149.xlsx-Shared_by_CTC2_and_CDX-CGI_gene
Caption: Supplemental data set 5

Genes (59): ADAMTS12, ADAMTS9, AKAP6, ALDH1A3, ANKRD30A, AP3B1, ARHGAP17, ASPM, ATP10A, AVL9, CCDC136, CDH19, CFAP46, CPED1, CREBBP, CSMD3, DNER, FAM78A, FER, FIBCD1, GPR149, GRM3, HEPH, HTATIP2, INPPL1, JMJD1C, KCNS2, MCC, NAALADL2, NGF, OCA2, OLFM4, OR1L8, OR2T3, OR4K5, OR4M1, PAPPA2, PEG3, PLXNC1, PNLIPRP1, PPEF1, PPP3CA, PRKCG, PSG1, RANBP2, RUFY3, SCN1A, SETBP1, SIRT4, SLC12A1, SLC6A15, SSH1, TFIP11, TP53, TRMT1L, TRPM6, TTN, ZNF471, ZNF521
Column: jciinsight-7-155804-s149.xlsx-High_confidence_variants_CTC2-CGI_gene
Caption: Supplemental data set 5

Genes (49): ADAMTS12, ADGRB3, AKAP5, AKAP6, ATP10A, BDKRB2, C3AR1, CA3, CCDC136, CDH19, COL5A2, COL5A3, CRISPLD1, DBT, DDX25, DNAH11, DNER, FER, GPR149, GRM3, IFI44L, KIAA1549L, MCM3AP, MDN1, MOCOS, MRGPRX1, NAALADL2, OLFM4, OR1L8, OR2T3, OR52B4, OR56A1, PLXNC1, PPP1R12B, PRR21, RAB3A, RANBP2, RP1, RTL9, SASH1, SETBP1, SFXN2, SIRT4, SSH1, TAS2R38, TMC3, TMEM45B, VGLL4, ZNF665
Column: jciinsight-7-155804-s149.xlsx-CTC3-_in_at_least_two_CTCs-Gene_Name
Caption: Supplemental data set 5

Genes (8): CDH11, CHD4, CREBBP, ERBB4, NFATC2, RANBP2, SETBP1, ZNF521
Column: jciinsight-7-155804-s149.xlsx-CTC3-_in_at_least_two_CTCs-CGC_Gene_Symbol
Caption: Supplemental data set 5

Genes (5): ALK, EWSR1, NUP98, PAX5, USP6
Column: jciinsight-7-155804-s149.xlsx-CTC3-_in_at_least_two_CTCs-CGC_Translocation_Partner; jciinsight-7-155804-s149.xlsx-Shared_by_CTC3_and_TB-CGC_Translocation_Partner; jciinsight-7-155804-s149.xlsx-Shared_by_CTC3_and_CDX-CGC_Translocation_Partner; jciinsight-7-155804-s149.xlsx-High_confidence_variants_CTC3-CGC_Translocation_Partner
Caption: Supplemental data set 5

Genes (92): ADAMTS12, ADAMTS9, ADGRB3, AKAP5, AKAP6, ALDH1A3, ARHGAP17, ASAH1, ASPM, ATP10A, C3AR1, CA3, CCDC136, CDH10, CDH11, CDH19, CHD4, CLEC12A, COL5A2, COL5A3, CPED1, CREBBP, CRISPLD1, CSMD3, DBT, DDX25, DDX31, DERL1, DNAH11, DNER, DOCK10, EIF4E2, ERBB4, FER, GPR149, GRM3, HEPH, HTATIP2, IFI44L, JMJD1C, KIAA1549L, LRRC36, MCC, MCM3AP, MDN1, MIA3, MOCOS, MRGPRX1, MRPL47, NAALADL2, NAT10, OCA2, OLFM4, OPRM1, OR1L8, OR2T3, OR52B4, OR56A1, PEG3, PLXNC1, PNLIPRP1, PPEF1, PPP1R12B, PRKCG, PRR21, RAB3A, RANBP2, RP1, RTL9, RUFY3, SASH1, SCN1A, SETBP1, SFXN2, SIRT4, SLC12A1, SLC6A15, SSH1, STON1-GTF2A1L, TAS2R38, TFIP11, TMC3, TMEM147, TMEM45B, TOR1AIP1, TRMT1L, UBP1, VGLL4, ZNF211, ZNF471, ZNF521, ZNF665
Column: jciinsight-7-155804-s149.xlsx-CTC3-_in_at_least_two_CTCs-CGI_gene
Caption: Supplemental data set 5

Genes (7): CDH11, CHD4, CREBBP, NFATC2, RANBP2, SETBP1, ZNF521
Column: jciinsight-7-155804-s149.xlsx-Shared_by_CTC3_and_TB-CGC_Gene_Symbol; jciinsight-7-155804-s149.xlsx-High_confidence_variants_CTC3-CGC_Gene_Symbol
Caption: Supplemental data set 5

Genes (61): ADAMTS12, ADAMTS9, AKAP5, ALDH1A3, ARHGAP17, ASAH1, ASB15, ASPM, C3AR1, CACNA2D1, CCDC136, CDH10, CDH11, CDH19, CHD4, COL5A3, CPED1, CREBBP, CRISPLD1, CSMD2, CSMD3, DDX25, DERL1, DNAH11, FER, GPR149, GRM3, HEPH, HTATIP2, MCC, MRGPRX1, MRPL47, NAALADL2, OCA2, OLFM4, OR1L8, OR2T3, OR56A1, PEG3, PLXNC1, PNLIPRP1, PPEF1, PRKCG, RAB3A, RANBP2, RP1, RUFY3, SASH1, SCN1A, SETBP1, SIRT4, SLC12A1, SLC6A15, SSH1, TAS2R38, TFIP11, TOR1AIP1, TRMT1L, UBP1, ZNF521, ZNF665
Column: jciinsight-7-155804-s149.xlsx-Shared_by_CTC3_and_TB-CGI_gene
Caption: Supplemental data set 5

Genes (6): CDH11, CREBBP, NFATC2, RANBP2, SETBP1, ZNF521
Column: jciinsight-7-155804-s149.xlsx-Shared_by_CTC3_and_CDX-CGC_Gene_Symbol
Caption: Supplemental data set 5

Genes (65): ADAMTS12, ADAMTS9, AKAP5, AKAP6, ALDH1A3, ARHGAP17, ASAH1, ASB15, ASPM, ATP10A, C3AR1, CACNA2D1, CCDC136, CDH10, CDH11, CDH19, COL5A3, CPED1, CREBBP, CRISPLD1, CSMD2, CSMD3, DBT, DDX25, DERL1, DNAH11, DNER, FER, GPR149, HEPH, HTATIP2, JMJD1C, MCC, MRGPRX1, MRPL47, NAALADL2, OCA2, OLFM4, OR1L8, OR2T3, OR56A1, PEG3, PLXNC1, PNLIPRP1, PPEF1, PRKCG, RAB3A, RANBP2, RP1, RUFY3, SASH1, SCN1A, SETBP1, SIRT4, SLC12A1, SLC6A15, SSH1, TAS2R38, TFIP11, TOR1AIP1, TRMT1L, UBP1, ZNF471, ZNF521, ZNF665
Column: jciinsight-7-155804-s149.xlsx-Shared_by_CTC3_and_CDX-CGI_gene
Caption: Supplemental data set 5

Genes (67): ADAMTS12, ADAMTS9, AKAP5, AKAP6, ALDH1A3, ARHGAP17, ASAH1, ASB15, ASPM, ATP10A, C3AR1, CACNA2D1, CCDC136, CDH10, CDH11, CDH19, CHD4, COL5A3, CPED1, CREBBP, CRISPLD1, CSMD2, CSMD3, DBT, DDX25, DERL1, DNAH11, DNER, FER, GPR149, GRM3, HEPH, HTATIP2, JMJD1C, MCC, MRGPRX1, MRPL47, NAALADL2, OCA2, OLFM4, OR1L8, OR2T3, OR56A1, PEG3, PLXNC1, PNLIPRP1, PPEF1, PRKCG, RAB3A, RANBP2, RP1, RUFY3, SASH1, SCN1A, SETBP1, SIRT4, SLC12A1, SLC6A15, SSH1, TAS2R38, TFIP11, TOR1AIP1, TRMT1L, UBP1, ZNF471, ZNF521, ZNF665
Column: jciinsight-7-155804-s149.xlsx-High_confidence_variants_CTC3-CGI_gene
Caption: Supplemental data set 5

Genes (67): ADAMTS12, AGFG1, AKAP5, ALDH1A3, ANKRD30A, APMAP, ARHGAP17, ASAH1, AVL9, CDH10, CDH19, CFAP46, CHD4, COL18A1, COL5A1, CPED1, CREBBP, DBT, DERL1, DNER, DOCK3, EIF4E2, EPC1, FAM78A, FER, FIBCD1, GCN1, GDNF, GRM3, HEPH, INPPL1, KCNS2, MBD1, MCC, MRGPRX1, NGF, OCA2, OR1L8, OR4M1, OR52L1, OR56A1, PAPPA2, PEG3, PLXNC1, PPEF1, PRKCG, RAB3A, RANBP2, RTL3, RUFY3, SASH1, SCN1A, SCN5A, SLC12A1, SLC17A4, SLC6A15, SSH1, STYK1, TAS2R38, TOR1AIP1, TRPM6, UBP1, WNK1, ZBTB1, ZNF471, ZNF521, ZNF665
Column: jciinsight-7-155804-s149.xlsx-CTC4-_in_at_least_two_CTCs-CGI_gene
Caption: Supplemental data set 5

Genes (5): BCL11A, CHD4, CREBBP, RANBP2, ZNF521
Column: jciinsight-7-155804-s149.xlsx-Shared_by_CTC4_and_TB-CGC_Gene_Symbol; jciinsight-7-155804-s149.xlsx-High_confidence_variants_CTC4-CGC_Gene_Symbol
Caption: Supplemental data set 5

Genes (67): ADAMTS12, AKAP5, ALDH1A3, ANKRD30A, APMAP, ARHGAP17, ASAH1, AVL9, BCL11A, CDH10, CDH19, CFAP46, CHD4, COL18A1, COL5A1, CPED1, CREBBP, DERL1, EPC1, FAM78A, FCRLB, FER, FIGN, GATAD2A, GCN1, GRM3, HEPH, INPPL1, KCNS2, MCC, MRGPRX1, NGF, NRXN3, OCA2, OR1L8, OR4C6, OR4M1, OR56A1, OR6B3, PAPPA2, PEG3, PLXNC1, PPEF1, PRKCG, QTGAL, RAB3A, RANBP2, RMDN3, RTL3, RUFY3, SASH1, SCN1A, SCN5A, SCUBE1, SLC12A1, SLC6A15, SSH1, STYK1, TAS2R38, TBC1D22A, TOR1AIP1, TRPM6, UBP1, WNT2, ZBTB1, ZNF521, ZNF665
Column: jciinsight-7-155804-s149.xlsx-Shared_by_CTC4_and_TB-CGI_gene
Caption: Supplemental data set 5

Genes (35): ACER3, ADAMTS12, AKAP5, ANKRD30A, APMAP, AVL9, CDH19, CFAP46, DBT, DNAAF5, DNER, DOCK3, FER, GCN1, GRM3, INPPL1, KCNS2, MRGPRX1, OR1L8, OR4C6, OR4M1, OR56A1, OR6B3, PAPPA2, PLXNC1, RAB3A, RANBP2, RTL3, SASH1, SCUBE1, SSH1, STYK1, TAS2R38, WNT2, ZNF665
Column: jciinsight-7-155804-s149.xlsx-Shared_by_CTC4_and_CDX-Gene_Name
Caption: Supplemental data set 5

Genes (67): ACER3, ADAMTS12, AKAP5, ALDH1A3, ANKRD30A, APMAP, ARHGAP17, ASAH1, AVL9, CDH10, CDH19, CFAP46, COL18A1, COL5A1, CPED1, CREBBP, DBT, DERL1, DNER, DOCK3, FCRLB, FER, FIBCD1, GATAD2A, GCN1, GRM3, HEPH, INPPL1, KCNS2, MCC, ME3, MRGPRX1, OCA2, OR1L8, OR4C6, OR4M1, OR56A1, OR6B3, PAPPA2, PEG3, PLXNC1, PPEF1, PRKCG, QTGAL, RAB3A, RANBP2, RMDN3, RTL3, RUFY3, SASH1, SCN1A, SCN5A, SCUBE1, SLC12A1, SLC6A15, SSH1, STYK1, TAS2R38, TBC1D22A, TOR1AIP1, TRPM6, UBP1, WNT2, ZBTB1, ZNF471, ZNF521, ZNF665
Column: jciinsight-7-155804-s149.xlsx-Shared_by_CTC4_and_CDX-CGI_gene
Caption: Supplemental data set 5

Genes (74): ACER3, ADAMTS12, AKAP5, ALDH1A3, ANKRD30A, APMAP, ARHGAP17, ASAH1, AVL9, BCL11A, CDH10, CDH19, CFAP46, CHD4, COL18A1, COL5A1, CPED1, CREBBP, DBT, DERL1, DNER, DOCK3, EPC1, FAM78A, FCRLB, FER, FIBCD1, FIGN, GATAD2A, GCN1, GRM3, HEPH, INPPL1, KCNS2, MCC, ME3, MRGPRX1, NGF, NRXN3, OCA2, OR1L8, OR4C6, OR4M1, OR56A1, OR6B3, PAPPA2, PEG3, PLXNC1, PPEF1, PRKCG, QTGAL, RAB3A, RANBP2, RMDN3, RTL3, RUFY3, SASH1, SCN1A, SCN5A, SCUBE1, SLC12A1, SLC6A15, SSH1, STYK1, TAS2R38, TBC1D22A, TOR1AIP1, TRPM6, UBP1, WNT2, ZBTB1, ZNF471, ZNF521, ZNF665
Column: jciinsight-7-155804-s149.xlsx-High_confidence_variants_CTC4-CGI_gene
Caption: Supplemental data set 5

Genes (33): ADAMTS12, AKAP5, ANKRD30A, AP3B1, APMAP, ATP10A, C7, CCDC171, CFAP46, COL5A3, DBT, DDX25, DNAH11, DNER, FAM78A, FER, GCN1, GRM3, HEPACAM, NGF, OR1L8, OR2T3, OR4K5, OR56A1, PAPPA2, PLXNC1, RAB3A, RP1, SETBP1, SLC45A3, SMYD4, STYK1, TAS2R38
Column: jciinsight-7-155804-s149.xlsx-CTC5-_in_at_least_two_CTCs-Gene_Name
Caption: Supplemental data set 5

Genes (6): CDH11, CREBBP, SETBP1, SLC45A3, TP53, ZNF521
Column: jciinsight-7-155804-s149.xlsx-CTC5-_in_at_least_two_CTCs-CGC_Gene_Symbol
Caption: Supplemental data set 5

Genes (56): ADAMTS12, ADAMTS9, ADGRF5, AKAP5, ALDH1A3, ANKRD30A, AP3B1, APMAP, ARHGAP17, ASAH1, ASPM, ATP10A, C7, CCDC171, CD109, CDH11, CFAP46, COL5A3, CREBBP, DBT, DDX25, DERL1, DNAH11, DNER, FAM78A, FER, GCN1, GRM3, HEPACAM, HEPH, NGF, OR1L8, OR2T3, OR4K5, OR56A1, PAPPA2, PEG3, PLXNC1, PSG1, RAB3A, RP1, RUFY3, SCN5A, SEMA3E, SETBP1, SLC6A15, SMYD4, STYK1, TAS2R38, TOR1AIP1, TP53, TRMT1L, UBP1, ZBTB1, ZNF471, ZNF521
Column: jciinsight-7-155804-s149.xlsx-CTC5-_in_at_least_two_CTCs-CGI_gene
Caption: Supplemental data set 5

Genes (28): ADAMTS12, AKAP5, ANKRD30A, AP3B1, APMAP, C7, CFAP46, COL5A3, DDB1, DDX25, DNAH11, FAM78A, FER, GCN1, GRM3, HEPACAM, NGF, OR1L8, OR2T3, OR4K5, OR56A1, PAPPA2, PLXNC1, RAB3A, RP1, SETBP1, STYK1, TAS2R38
Column: jciinsight-7-155804-s149.xlsx-Shared_by_CTC5_and_TB-Gene_Name
Caption: Supplemental data set 5

Genes (5): CDH11, CREBBP, SETBP1, TP53, ZNF521
Column: jciinsight-7-155804-s149.xlsx-Shared_by_CTC5_and_TB-CGC_Gene_Symbol; jciinsight-7-155804-s149.xlsx-Shared_by_CTC5_and_CDX-CGC_Gene_Symbol; jciinsight-7-155804-s149.xlsx-High_confidence_variants_CTC5-CGC_Gene_Symbol
Caption: Supplemental data set 5

Genes (49): ADAMTS12, ADAMTS9, AKAP5, ALDH1A3, ANKRD30A, AP3B1, APMAP, ARHGAP17, ASAH1, ASPM, C7, CDH11, CFAP46, COL5A3, CREBBP, DDB1, DDX25, DERL1, DNAH11, FAM78A, FER, GCN1, GRM3, GSE1, HEPACAM, HEPH, NGF, OR1L8, OR2T3, OR4K5, OR56A1, PAPPA2, PEG3, PLXNC1, PSG1, RAB3A, RP1, RUFY3, SCN5A, SETBP1, SLC6A15, STYK1, TAS2R38, TOR1AIP1, TP53, TRMT1L, UBP1, ZBTB1, ZNF521
Column: jciinsight-7-155804-s149.xlsx-Shared_by_CTC5_and_TB-CGI_gene
Caption: Supplemental data set 5

Genes (28): ADAMTS12, AKAP5, ANKRD30A, AP3B1, APMAP, ATP10A, C7, CFAP46, COL5A3, DBT, DDB1, DDX25, DNAH11, DNER, FER, GCN1, GRM3, HEPACAM, OR1L8, OR2T3, OR56A1, PAPPA2, PLXNC1, RAB3A, RP1, SETBP1, STYK1, TAS2R38
Column: jciinsight-7-155804-s149.xlsx-Shared_by_CTC5_and_CDX-Gene_Name
Caption: Supplemental data set 5

Genes (50): ADAMTS12, ADAMTS9, AKAP5, ALDH1A3, ANKRD30A, AP3B1, APMAP, ARHGAP17, ASAH1, ASPM, ATP10A, C7, CDH11, CFAP46, COL5A3, CREBBP, DBT, DDB1, DDX25, DERL1, DNAH11, DNER, FER, GCN1, GRM3, GSE1, HEPACAM, HEPH, OR1L8, OR2T3, OR56A1, PAPPA2, PEG3, PLXNC1, PSG1, RAB3A, RP1, RUFY3, SCN5A, SETBP1, SLC6A15, STYK1, TAS2R38, TOR1AIP1, TP53, TRMT1L, UBP1, ZBTB1, ZNF471, ZNF521
Column: jciinsight-7-155804-s149.xlsx-Shared_by_CTC5_and_CDX-CGI_gene
Caption: Supplemental data set 5

Genes (31): ADAMTS12, AKAP5, ANKRD30A, AP3B1, APMAP, ATP10A, C7, CFAP46, COL5A3, DBT, DDB1, DDX25, DNAH11, DNER, FAM78A, FER, GCN1, GRM3, HEPACAM, NGF, OR1L8, OR2T3, OR4K5, OR56A1, PAPPA2, PLXNC1, RAB3A, RP1, SETBP1, STYK1, TAS2R38
Column: jciinsight-7-155804-s149.xlsx-High_confidence_variants_CTC5-Gene_Name
Caption: Supplemental data set 5

Genes (53): ADAMTS12, ADAMTS9, AKAP5, ALDH1A3, ANKRD30A, AP3B1, APMAP, ARHGAP17, ASAH1, ASPM, ATP10A, C7, CDH11, CFAP46, COL5A3, CREBBP, DBT, DDB1, DDX25, DERL1, DNAH11, DNER, FAM78A, FER, GCN1, GRM3, GSE1, HEPACAM, HEPH, NGF, OR1L8, OR2T3, OR4K5, OR56A1, PAPPA2, PEG3, PLXNC1, PSG1, RAB3A, RP1, RUFY3, SCN5A, SETBP1, SLC6A15, STYK1, TAS2R38, TOR1AIP1, TP53, TRMT1L, UBP1, ZBTB1, ZNF471, ZNF521
Column: jciinsight-7-155804-s149.xlsx-High_confidence_variants_CTC5-CGI_gene
Caption: Supplemental data set 5

Genes (5): ASAH1, CTSG, GC, TBXT, TG
Column: jciinsight-7-155804-s147.xlsx-All_mut_TB-REF
Caption: Supplemental data set 3

Genes (138): AASS, ABCA6, ADAMTS12, AKAP5, AKAP6, ALKAL2, ALMS1, ANKRD30A, ANO1, AP3B1, APMAP, ARID2, ATMIN, ATXN7, AVL9, B4GAT1, BHLHE22, BOD1L2, BRCA2, C1orf167, C1orf52, C3AR1, C3orf38, C7, CCDC136, CDH19, CDH9, CFAP221, CFAP46, CHGB, CLCA2, COL5A3, CPSF1, CRACDL, CRISPLD1, CRYBG3, CSPG4, DDB1, DDX25, DNAAF5, DNAH11, DNAH2, DOK6, DPY19L2, DSEL, DUSP3, E2F3, EIF5A2, ESPNL, FAM135B, FAM78A, FER, FRY, FZD9, GALNTL6, GCN1, GPR149, GREB1, GRM3, HEPACAM, HERC2, HERC5, HMCN1, HSPBP1, INPPL1, IRS2, ITPKC, KCNMA1, KCNS2, KIF4B, LENG9, LMTK2, LRTM3, MAP6, MDGA2, MMRN2, MRGPRX1, MYCBP2, MYH7, NAALADL2, NEXMIF, NGF, NKX1-2, NPAP1, NYAP2, OLFM4, OR1L8, OR2M3, OR2T3, OR4C6, OR4M1, OR56A1, OR6B3, OVOL2, PAPPA2, PARP1, PGLYRP1, PHAX, PLXNB2, PLXNC1, RAB3A, RABGGTB, RANBP2, RP1, RTL3, SASH1, SCCPDH, SCUBE1, SETBP1, SF3B2, SIRT4, SP4, SSC4D, SSH1, ST8SIA3, STAB2, STYK1, SYT4, TAF2, TAS2R38, TDG, TMEM59L, TMEM62, TMEM97, TRANK1, UCHL3, USH2A, USP51, VGLL2, VSX2, VWA5B1, WDFY4, WDR36, WNT2, ZNF585B, ZNF665, ZNF831, ZNF835
Column: jciinsight-7-155804-s147.xlsx-All_mut_TB-Gene_Name
Caption: Supplemental data set 3

Genes (11): ARID2, BCL11A, BRCA2, CDH11, CHD4, CREBBP, NFATC2, RANBP2, SETBP1, TP53, ZNF521
Column: jciinsight-7-155804-s147.xlsx-All_mut_TB-CGC_Gene_Symbol
Caption: Supplemental data set 3

Genes (7): ALK, EWSR1, IGH, NTRK1, NUP98, PAX5, USP6
Column: jciinsight-7-155804-s147.xlsx-All_mut_TB-CGC_Translocation_Partner
Caption: Supplemental data set 3

Genes (264): AASS, ABCA12, ABCA6, ACAN, ADAMTS12, ADAMTS13, ADAMTS9, AKAP5, AKAP6, ALDH1A3, ALKAL2, ALMS1, ANKRD17, ANKRD30A, ANO1, AP3B1, APMAP, ARHGAP17, ARHGEF10, ARID2, ASAH1, ASB15, ASPM, ATMIN, ATP1A3, ATXN7, AVL9, BCL11A, BHLHE22, BOD1L2, BPIFA2, BRCA2, C1orf167, C1orf52, C2CD3, C3AR1, C3orf38, C7, CACNA2D1, CANX, CATSPERE, CCDC136, CDH10, CDH11, CDH19, CDH9, CFAP221, CFAP46, CHD4, CHGB, CLCA2, CNTN4, COL11A1, COL18A1, COL21A1, COL5A1, COL5A3, COL6A5, CPED1, CPSF1, CRACDL, CREBBP, CRISPLD1, CRYBG3, CSMD2, CSMD3, CSPG4, CTIF, DDB1, DDX25, DERL1, DHX30, DNAH11, DNAH2, DOK6, DPY19L2, DSEL, DUSP3, E2F3, EIF5A2, EPC1, EPM2A, ESPNL, EVI5, FAM135B, FAM24B, FAM78A, FANCM, FCRLB, FER, FGD4, FIGN, FMN2, FRY, FZD9, GALNTL6, GATAD2A, GCN1, GPR149, GREB1, GRM1, GRM3, GSE1, GYS1, HEPACAM, HEPH, HERC2, HERC5, HMCN1, HSD3B2, HSPBP1, HTATIP2, INPPL1, IRS2, ITPKC, JAKMIP3, KALRN, KCNMA1, KCNS2, KIF20B, KIF4B, KLHL32, LATS1, LENG9, LMTK2, MAP6, MCC, MCOLN3, MDGA2, MEGF8, MMRN2, MRGPRX1, MRPL47, MYBPC1, MYCBP2, MYH7, MYOF, NAALADL2, NCOA3, NDFIP2, NEXMIF, NGF, NKX1-2, NNT, NPAP1, NRXN3, NWD1, NYAP2, OBSCN, OCA2, OLFM4, OPRL1, OR1L8, OR2M3, OR2T3, OR4C6, OR4M1, OR56A1, OR6B3, OVOL2, PAPPA2, PARP1, PCDH15, PDE10A, PDE11A, PDE1A, PEG3, PGLYRP1, PHAX, PIP4P1, PLXNB2, PLXNC1, PMF1, PNLIPRP1, PPEF1, PRKCG, PRSS35, PSG1, PTPN2, PTPRU, QTGAL, RAB3A, RAB3GAP1, RABGGTB, RANBP2, RMDN3, RP1, RREB1, RTL3, RTN2, RUFY3, SASH1, SCAF4, SCCPDH, SCN1A, SCN5A, SCUBE1, SEMA4A, SEPTIN5, SETBP1, SF3B2, SGO1, SIRPA, SIRT4, SLC12A1, SLC25A1, SLC25A25, SLC6A15, SP4, SPI1, SPOCD1, SSC4D, SSH1, ST8SIA3, STAB2, STYK1, SULT1A2, SYBU, SYNE2, SYT4, TAF2, TAOK1, TAS2R38, TBC1D22A, TBX4, TCP11L1, TDG, TFIP11, TICRR, TMEM59L, TMEM62, TMEM97, TMTC1, TOR1AIP1, TP53, TRANK1, TRMT1L, TRPM6, TSC22D2, TTN, UBP1, UCHL3, USF1, USH2A, USP51, VGLL2, VSX2, VWA5B1, VWA5B2, WDFY4, WDR36, WDR4, WDR87, WNT2, ZBBX, ZBTB1, ZNF107, ZNF521, ZNF526, ZNF585B, ZNF665, ZNF831, ZNF835, ZNF850
Column: jciinsight-7-155804-s147.xlsx-All_mut_TB-CGI_gene
Caption: Supplemental data set 3

Genes (82): AASS, ABCA6, ADAMTS12, AKAP5, ANKRD30A, AP3B1, APMAP, ATMIN, AVL9, C1orf167, C1orf52, C3AR1, C7, CCDC136, CDH19, CDH9, CFAP221, CFAP46, CLCA2, COL5A3, CRISPLD1, CRYBG3, DDB1, DDX25, DNAAF5, DNAH11, EIF5A2, ESPNL, FAM135B, FER, FZD9, GALNTL6, GCN1, GPR149, GREB1, GRM3, HEPACAM, HMCN1, INPPL1, KCNMA1, KCNS2, LRTM3, MDGA2, MRGPRX1, MYCBP2, MYH7, NAALADL2, NEXMIF, NPAP1, OLFM4, OR1L8, OR2T3, OR4C6, OR4M1, OR56A1, OR6B3, OVOL2, PAPPA2, PHAX, PLXNC1, RAB3A, RANBP2, RP1, RTL3, SASH1, SCUBE1, SETBP1, SIRT4, SSC4D, SSH1, STYK1, SYT4, TAS2R38, TMEM62, USH2A, USP51, VGLL2, VWA5B1, WNT2, ZNF665, ZNF831, ZNF835
Column: jciinsight-7-155804-s147.xlsx-Mut_TB-CDX-CL-Gene_Name
Caption: Supplemental data set 3

Genes (7): CDH11, CREBBP, NFATC2, RANBP2, SETBP1, TP53, ZNF521
Column: jciinsight-7-155804-s147.xlsx-Mut_TB-CDX-CL-CGC_Gene_Symbol; jciinsight-7-155804-s147.xlsx-Mut_CDX-CL-CGC_Gene_Symbol
Caption: Supplemental data set 3

Genes (6): ALK, EWSR1, NTRK1, NUP98, PAX5, USP6
Column: jciinsight-7-155804-s147.xlsx-Mut_TB-CDX-CL-CGC_Translocation_Partner; jciinsight-7-155804-s147.xlsx-All_mut_CDX-CGC_Translocation_Partner; jciinsight-7-155804-s147.xlsx-Mut_CDX-CL-CGC_Translocation_Partner
Caption: Supplemental data set 3

Paper: PMC9220846 (part 2 of 3)
